Paper: PMC10282939
Source: Rummagene, which extracts columns of genes from supplementary tables. Genes are given as human symbols even where the study used another organism, and not in the table's order.

Column: Table1.XLSX-Supplementary_Table_S8-Unnamed_1
Caption: Click here for additional data file
Genes (1381): AACS, AAR2, ABCA8, ABCB11, ABCC9, ABCE1, ABHD18, ABHD6, ABLIM3, ACAD11, ACADVL, ACD, ACKR2, ACOT2, ACOX2, ACP2, ACRV1, ACSM6, ACSS2, ACTL10, ACTL6B, ADAD2, ADAM29, ADAMTS10, ADAMTS4, ADAMTSL4, ADARB1, ADCY3, ADCY4, ADGRA2, ADGRL2, ADIG, AFDN, AGAP2, AGBL2, AGRP, AKAP13, AKAP5, AKAP9, AKR1C4, AKR7A2, AKR7A3, ALDH1L2, ALPP, AMIGO1, AMIGO2, AMN1, ANAPC10, ANAPC13, ANGEL2, ANHX, ANK2, ANKK1, ANKRD34B, ANKRD40, ANKRD45, ANKRD6, ANKS6, ANP32E, ANTXR1, ANTXR2, ANXA10, ANXA13, ANXA2, ANXA3, AP3S1, AP4M1, APBB1IP, APBB2, APBB3, APH1A, APOA2, APOBEC3D, APOBEC3F, APOC1, APOE, APPL2, AQP1, AQP12B, AQP9, AREL1, ARF5, ARFGAP3, ARG1, ARGFX, ARHGAP11B, ARHGAP12, ARHGEF33, ARID2, ARK2C, ARL11, ARL4A, ARL6, ARLN, ARMS2, ART3, ARVCF, ASAH1, ASIC5, ASPHD2, ASTN1, ASXL2, ATM, ATP11B, ATP1A2, ATP1B2, ATP5MC1, ATP6V0D1, ATP6V0E2, ATP6V1C2, ATP6V1E1, ATP6V1G1, ATRN, ATXN7L2, AVIL, B3GAT2, B3GNT2, B3GNT5, B3GNT8, B4GALT4, B9D2, BBS10, BBS5, BCAS3, BCL2L14, BCL6, BCL7C, BHLHE41, BHMT, BHMT2, BICC1, BIN3, BIRC5, BMP2, BMP3, BMP4, BOD1, BPIFA1, BRD9, BRF1, BRF2, BTBD6, BTBD9, BTF3, BTLA, BTRC, C10orf120, C10orf143, C11orf42, C11orf65, C16orf54, C16orf86, C16orf95, C17orf75, C18orf21, C18orf54, C1QA, C1QB, C1QL3, C1orf141, C1orf52, C1orf54, C20orf203, C2CD2L, C2CD4D, C4orf46, C5orf24, CA14, CAB39, CAB39L, CABLES1, CABP5, CACHD1, CADPS2, CALB1, CAMKMT, CAMSAP2, CAPN13, CAPRIN1, CARMIL2, CATSPER2, CAV1, CAV2, CBL, CBX5, CCAR2, CCDC117, CCDC12, CCDC3, CCDC74A, CCDC87, CCDC9, CCND1, CCR4, CCR8, CCSER2, CD109, CD34, CD55, CD63, CD74, CD83, CD93, CDC25B, CDH7, CDHR1, CDK2, CDK4, CDK5R1, CDK5RAP1, CDK5RAP3, CDKN2A, CELF1, CENATAC, CENPT, CENPW, CEP63, CETN1, CFAP206, CFAP210, CFAP299, CFAP61, CHP2, CHRND, CHRNG, CHST11, CHSY1, CHTF8, CIART, CIB1, CIDEB, CILP2, CIMIP1, CIT, CKMT1A, CKS2, CLASRP, CLCN3, CLDN1, CLDN18, CLDN7, CLEC12A, CLSTN1, CMC1, CMSS1, CNBD2, CNGA3, CNIH1, CNOT11, CNPY4, COG8, COL10A1, COL11A1, COL4A4, COMMD7, COPRS, COQ5, CORO7, CORO7-PAM16, COX11, CPLANE2, CR1, CR1L, CRACR2A, CREBZF, CRYGN, CSRNP1, CTBP1, CTCF, CTDNEP1, CTDP1, CTDSP2, CTNNB1, CTRL, CUEDC2, CUX2, CWF19L2, CXCL10, CXCL11, CXCL8, CXCL9, CYB561D1, CYB5R4, CYP27B1, CYP27C1, CYP2E1, CYP2U1, CYP8B1, CYTH3, DACT2, DAP, DAXX, DAZAP2, DCAF6, DCDC2, DCST1, DCUN1D5, DDAH1, DDI1, DDX18, DDX28, DDX60, DECR1, DEFB127, DENND6B, DERL3, DEXI, DGCR8, DGKA, DGUOK, DHRS13, DHX37, DHX57, DHX58, DIP2A, DIPK1A, DIPK2A, DISC1, DLL4, DMBT1, DMPK, DMWD, DNAH17, DNAJB9, DNAJC14, DNAL4, DNALI1, DNMT3A, DOK1, DPAGT1, DPEP2, DPEP3, DPY19L2, DPY19L3, DPYSL2, DRC12, DRD2, DSG2, DTNA, DTX3, DUS2, DUSP11, DUSP23, DUSP7, DVL2, DYNC1I2, DYNC2I1, DYNLL1, DZANK1, E2F7, ECEL1, ECH1, ECM1, ECT2, EDC4, EDRF1, EEF1AKMT3, EFEMP1, EFNA5, EFR3B, EGLN3, EHBP1L1, EIF2S2, EIF4E2, ELFN2, ELL3, ELOC, ELOVL1, ELOVL3, ELP5, ELP6, EMC1, EMC2, EMILIN2, EMP1, ENC1, ENKD1, ENO1, ENOX1, EPGN, EPHA3, ERAL1, ERG, ERG28, ERLEC1, ERVMER34-1, ESRP2, ESYT2, ETFBKMT, ETFDH, EVI5, EXOC7, FABP2, FADS1, FADS2, FAM114A2, FAM131B, FAM13A, FAM181B, FAM222B, FAM241A, FAM47E, FAM47E-STBD1, FAM53B, FANCA, FANK1, FBLN7, FBN1, FBRS, FBXO10, FBXO42, FBXO46, FCF1, FCGBP, FCHO1, FEN1, FGF3, FGFR2, FHIP1B, FHIP2A, FIBIN, FICD, FILIP1L, FLOT2, FLRT2, FLT1, FMNL2, FNBP4, FOXA2, FOXC1, FOXN4, FOXO3B, FRMD8, FRMPD2, FURIN, FYRD1, G6PC2, GABRG3, GABRP, GABRR1, GALNT4, GAREM1, GARIN3, GATAD2A, GBF1, GBX1, GDF11, GDPGP1, GEMIN6, GFI1, GFOD1, GFOD2, GFRA3, GIGYF1, GIP, GJA1, GJB6, GLRB, GLS, GMIP, GNA13, GNAI2, GNAI3, GNAQ, GNAS, GNAT2, GNL2, GNLY, GPD2, GPR17, GPR18, GPR183, GPR25, GPR61, GPX6, GRB2, GRHPR, GRIA1, GRM8, GRN, GRPEL2, GTF2E2, GTSE1, GYS1, H2AX, H2AZ2, H2BC5, HACL2, HAP1, HAPLN4, HASPIN, HAT1, HAUS6, HBP1, HBS1L, HCN1, HDGFL1, HEATR4, HEBP2, HEMGN, HERC5, HEY2, HFE, HIBADH, HIPK4, HLA-DOA, HLA-E, HNRNPL, HOXB1, HOXB13, HOXB2, HPS4, HS3ST1, HS3ST6, HSCB, HSD11B2, HSD17B12, HSD17B13, HSF5, HSPA2, HSPA4, HSPA4L, HSPA9, HSPB1, HSPB9, HTR1E, HYAL2, HYAL4, HYCC1, HYI, IFFO2, IFT56, IFT80, IGF2BP1, IGFALS, IGSF11, IGSF9B, IK, IKZF4, IL23R, IL27RA, IMPG1, INAFM1, ING3, INIP, INPP5A, INTS4, INTS6, INTU, IRF4, IRX2, ISCA2, ISLR2, ITGB1BP1, ITGBL1, JMJD4, JMJD7-PLA2G4B, JMY, KALRN, KANK1, KAT2A, KBTBD4, KCNE3, KCNG2, KCNMA1, KCNQ1, KCNQ5, KCTD17, KCTD19, KDM4A, KIAA1217, KICS2, KIF1A, KIF5B, KIF9, KIFC1, KIRREL3, KLHL18, KLHL29, KLLN, KRABD3, KRT81, KRTAP10-11, KRTAP27-1, KRTAP3-2, KRTDAP, KY, LARGE2, LARP1B, LAX1, LCA5L, LCAT, LCMT2, LCORL, LELP1, LHFPL2, LIMCH1, LIN28B, LIN7A, LIPI, LITAF, LMBR1L, LOC728392, LOX, LPAR1, LPCAT1, LPXN, LRATD1, LRFN5, LRIT1, LRIT2, LRP6, LRRC2, LRRC36, LRRC37B, LRRC3B, LRRC58, LRRC75B, LRRD1, LSM3, LTA4H, LTB4R, LTBP2, LUZP1, LYL1, LZTFL1, MACIR, MADD, MAGI1, MAL2, MAMDC2, MAML2, MAN2B1, MAP1A, MAP1S, MAP2K3, MAP2K7, MAP3K11, MAP3K5, MAPDA, MAPRE2, MASP2, MAU2, MBD2, MBLAC1, MBNL2, MBTD1, MCAM, MCHR2, MCM7, MDFI, MEAF6, MED7, MED8, MEIOC, METAP1D, METTL1, METTL24, METTL8, MFAP1, MFAP3, MFNG, MFSD2A, MFSD8, MGA, MLNR, MMAA, MMP16, MMP19, MMP26, MND1, MNDA, MNMIP1, MORN3, MPC2, MPHOSPH8, MRAP, MRAS, MREG, MROH9, MRPS15, MRPS21, MS4A13, MSL2, MT1B, MT1E, MTCH2, MTDH, MTHFD1, MTHFD1L, MTMR10, MTMR4, MUCL3, MX1, MYBPC3, MYBPHL, MYCL, MYH1, MYH2, MYH4, MYH8, MYL6B, MYO1D, MYO1F, MYO1H, MYO5B, MYRF, MYT1, N4BP2, NAA38, NAB1, NACC1, NAT10, NBN, NCAPG, NCK1, NCOA3, NCOA7, NDUFA13, NDUFA2, NDUFS3, NDUFS6, NDUFV1, NECAB2, NEUROG2, NFATC3, NFIX, NFKB2, NINJ1, NIP7, NIPAL4, NKD2, NLGN1, NLRP11, NMB, NME1, NME1-NME2, NME2, NOL9, NOP9, NOPCHAP1, NOS1, NPAT, NPC2, NPLOC4, NPPC, NQO1, NR1I3, NR3C2, NRIP1, NRROS, NT5DC1, NT5E, NTAQ1, NTNG1, NUBP2, NUMB, NUP160, NUP37, NUP54, NUTF2, OCLN, OLAH, OLR1, ONECUT1, OR12D2, OR2L5, OR4A47, OR4C45, OR4K17, OR51A2, OR51A4, OR51I2, OR51T1, OR52E8, OR5J2, OR6C70, OR6K6, OR8A1, OR8B3, OR8D2, OR8G1, OR8G5, OR8J3, OR9K2, ORMDL2, OS9, OSBPL6, OSBPL8, OSCP1, OSGIN2, OSTN, OTOP3, OTUD4, OXR1, P4HA2, PACS2, PACSIN1, PACSIN2, PALM3, PAM16, PAPOLG, PAPSS2, PAQR9, PARD6A, PARG, PARPBP, PAX7, PBX4, PCBP3, PCCA, PCCB, PCDH12, PCDH18, PCDH20, PCSK2, PCYOX1, PCYOX1L, PDCD2, PDE11A, PDE5A, PDE6C, PDE6G, PDE6H, PDE8B, PDF, PDGFC, PDHB, PDX1, PER1, PEX16, PEX7, PFDN6, PGA5, PGF, PHACTR2, PHF11, PHF12, PHF23, PHOSPHO2, PHOSPHO2-KLHL23, PIF1, PIGO, PIK3R1, PIP4K2A, PITPNC1, PITX3, PJA2, PKDREJ, PLA2G15, PLA2G4B, PLA2G4E, PLEKHG3, PLEKHG4, PLEKHG5, PLEKHO1, PLEKHO2, PLK4, PLLP, PMEL, PNLIP, PNLIPRP1, PNP, PNPLA3, POC1B, POC1B-GALNT4, POGLUT3, POLD2, POLD3, POLI, POLQ, POLR2B, POLR3A, POLR3G, POP5, PPA2, PPARA, PPIA, PPID, PPIL3, PPIP5K1, PPM1B, PPP1CB, PPP1R12C, PPP1R13B, PPP1R36, PPP1R3C, PPP1R9A, PPP2R3A, PPP2R5E, PPP6R2, PRB1, PRCD, PRDM13, PRDX6, PRELID3B, PREX2, PRKAG3, PRKCB, PRKG2, PRMT1, PRMT2IP, PRMT9, PRPF3, PRPH, PRSS35, PRSS36, PRSS38, PRSS50, PRSS53, PRSS56, PRTG, PSD, PSEN2, PSG2, PSG3, PSG8, PSKH1, PSMA5, PSMB1, PSMB10, PSMC3, PSMC4, PSMD11, PSMD13, PSME3IP1, PSRC1, PTCHD3, PTGER2, PTGS1, PTH1R, PTMA, PTPDC1, PTPN23, PTPRF, PTPRR, PTTG1, PURA, PURB, PXK, QSOX1, QTMAN, RAB17, RAB3IL1, RAB3IP, RAB4B, RAB5C, RAB7A, RAET1G, RAF1, RANBP1, RANBP10, RASGEF1A, RASGRF1, RBM45, RCBTB1, RCOR3, RDH5, RDH8, RERE, RFC1, RGL2, RGR, RHBDD1, RHBDF2, RIN2, RIPOR1, RNASE6, RNASE8, RNF10, RNF114, RNF149, RNF186, RNF2, RNF41, RNF43, RNF8, RNGTT, ROMO1, RORB, RPL5, RPRD1A, RPRD2, RPS24, RPS25, RPS26, RPS6KC1, RRAGA, RRBP1, RSF1, RSPH6A, RSPO1, RSPRY1, RSU1, RTL10, RTP2, RUNDC3A, RUNX1T1, S100P, SACK1A, SARNP, SAXO1, SBF2, SBK3, SCAF11, SCAMP1, SCAP, SCARB2, SCARF1, SCN2A, SCN3B, SDAD1, SEC61A1, SEMA3B, SEPTIN4, SERPINA5, SETDB2, SGF29, SH3BP1, SHISA6, SIPA1L2, SIX3, SIX4, SIX5, SKA3, SLC12A2, SLC12A4, SLC12A5, SLC12A8, SLC16A13, SLC25A12, SLC25A18, SLC25A24, SLC25A26, SLC25A31, SLC25A33, SLC25A45, SLC29A3, SLC2A4, SLC2A8, SLC2A9, SLC35B3, SLC35G2, SLC37A4, SLC38A6, SLC39A13, SLC40A1, SLC45A3, SLC4A4, SLC4A9, SLC60A1, SLC66A1, SLC66A2, SLC6A6, SLC7A11, SLC7A6, SLC7A6OS, SLC9A5, SLC9C2, SLFNL1, SLITRK6, SLTM, SMARCB1, SMARCC2, SMIM18, SMUG1, SNAI1, SNAP91, SNF8, SNIP1, SNN, SNRPE, SNRPG, SNTA1, SNTB2, SNTG1, SNTG2, SNX14, SNX32, SOCS3, SORBS1, SORCS3, SORT1, SOS1, SOX5, SOX7, SPACA1, SPAG5, SPAG9, SPATA2, SPATA31G1, SPC25, SPDYA, SPDYE6, SPEF1, SPI1, SPIN1, SPON2, SPP2, SPSB1, SPSB3, SRGAP1, SRL, SRRD, SRRM3, SRSF7, SRSF9, ST3GAL3, STAG1, STARD6, STAT1, STAT4, STBD1, STK40, STOML1, STOML2, STRBP, STXBP5L, SUGP1, SULT1A2, SUOX, SUPT4H1, SUZ12, SYCE1, SYMPK, SYNC, SYNCRIP, SYNDIG1L, SYNGAP1, SYPL1, SYPL2, TAF1C, TAF6, TANGO6, TAPBP, TARDBP, TARS2, TAS1R1, TAS2R16, TAS2R7, TAS2R9, TBC1D9B, TBP, TBX3, TCF4, TCF7L2, TCOF1, TDO2, TEAD3, TEKT3, TERF2, TET2, TEX101, TEX46, TEX55, TFAP2C, TFAP4, TFDP2, TFIP11, TGFB3, TGFBR1, TGM7, THAP10, THAP5, THRAP3, THRB, TIA1, TIAM1, TIGD1, TIGD2, TIMCC, TIMM9, TJP2, TLE3, TLL2, TLR1, TM6SF2, TMCO1, TMED6, TMEM100, TMEM106B, TMEM121, TMEM126A, TMEM126B, TMEM131L, TMEM158, TMEM184C, TMEM200A, TMEM201, TMEM220, TMEM235, TMEM238L, TMEM258, TMEM70, TMEM80, TMEM91, TMEM98, TMSB10, TNC, TNFRSF10D, TNFRSF1B, TNFRSF21, TNNT1, TOM1L1, TOMM20L, TOMM40L, TOX3, TP53BP1, TPD52, TPP2, TPPP3, TPRKB, TRADD, TRAF4, TRAF5, TRAK1, TRAPPC4, TRHR, TRIAP1, TRIM39, TRIM39-RPP21, TRIM64C, TRIP13, TRIT1, TRMO, TRMT1, TRMT1L, TRMT2A, TRMT61B, TRMU, TRPC7, TRPS1, TRPV3, TRUB1, TSFM, TSHZ3, TSNAXIP1, TSSK6, TTC12, TTC21A, TTC28, TTC38, TTC4, TTLL1, TTLL5, TTLL6, TUBA1A, TUBA1B, TUBB4A, TUBGCP4, TXNDC11, TXNDC16, UAP1, UBAC2, UBE2E3, UBE2H, UBE2K, UBE2L3, UBE2Z, UBE3B, UBR4, UBXN2A, UGGT1, UGT2A1, UGT2A2, UGT2B4, UHMK1, ULK4, UNC5C, UPK1B, URB1, USP38, USP42, USP46, USP53, USP7, UTP4, UTP6, UXS1, VAMP2, VAV3, VCP, VIPR2, VIRMA, VMO1, VPS13B, VPS45, VPS4A, VPS8, VTI1A, VWA5A, VWA5B1, WAC, WARS2, WASHC3, WASHC4, WDCP, WDR19, WDR46, WDR73, WDR76, WDR86, WDR87, WLS, WNT6, WNT8A, XBP1, XPC, XPR1, XYLB, YBEY, YDJC, YIPF4, YIPF5, YJEFN3, YLPM1, YWHAG, ZBTB22, ZBTB26, ZBTB9, ZC3H7A, ZCCHC14, ZDHHC1, ZDHHC18, ZDHHC20, ZDHHC8, ZEB2, ZFP30, ZFYVE21, ZIC1, ZIC4, ZKSCAN1, ZMAT4, ZMIZ2, ZMYM5, ZNF10, ZNF148, ZNF189, ZNF207, ZNF215, ZNF260, ZNF268, ZNF281, ZNF296, ZNF3, ZNF317, ZNF358, ZNF383, ZNF410, ZNF462, ZNF474, ZNF510, ZNF540, ZNF551, ZNF554, ZNF555, ZNF566, ZNF568, ZNF571, ZNF573, ZNF583, ZNF585A, ZNF585B, ZNF607, ZNF610, ZNF626, ZNF704, ZNF737, ZNF746, ZNF782, ZNF793, ZNF799, ZNF800, ZNF830, ZNF891, ZNG1B, ZNHIT6, ZNRD2, ZSCAN29, ZSCAN5A, ZSWIM5
